Paper: PMC10286358 (part 1 of 2)
Source: Rummagene, which extracts columns of genes from supplementary tables. Genes are given as human symbols even where the study used another organism, and not in the table's order.

Column: 12864_2023_9457_MOESM5_ESM.xlsx-NTBC12_VSNTBC8-Unnamed_1
Caption: compared the DEGs at different development stages in the TBCs (Fig. 1F and Table **S5**)  Supplementary Material 5: Table S5. Diferentially expressed gene in different incubation stages in TBCs and DLCs
Genes (1546): A4GALT AADAC ABCA4 ABCB1 ABCB11 ABCB6 ABCC9 ABCG2 ABI3BP ABLIM2 ACAN ACBD7 ACE ACKR4 ACOT7 ACSS1 ACTA2 ACTC1 ACTL6A ACVR2B ADAM11 ADAM22 ADAMTS10 ADAMTS15 ADAMTS17 ADAMTS2 ADAP1 ADCY1 ADCY2 ADCY8 ADCYAP1R1 ADGRA2 ADGRD1 ADH1C ADH6 ADISSP ADORA1 ADORA2A ADORA2B ADPRHL1 ADRA1A ADRA2A ADRA2C ADRB2 AEBP1 AFAP1L1 AGMO AGO1 AGTPBP1 AIFM3 AJM1 AK5 AK7 AKR1D1 ALCAM ALDH1A2 ALDH1A3 ALDOB ALOX5 ALPK1 ALX4 AMN AMPD3 ANGPT2 ANGPT4 ANGPTL7 ANK1 ANKRD13D ANKRD9 ANKS4B ANO4 ANO6 ANOS1 ANP32B ANPEP ANTXR1 ANXA1 APBA1 APCDD1L APOA1 AQP1 AQP4 AQP9 AR AREG ARHGAP24 ARHGAP25 ARHGAP31 ARHGDIG ARL2BP ARMC7 ARPC1B ARPP21 ARSB ARSH ARV1 AS3MT ASCL1 ASPA ASPHD2 ASPM ASS1 ATP13A5 ATP1B1 ATP1B4 ATP2A3 ATP6V0A4 ATP6V0C ATP6V1C2 AURKA AVP AVPR1A AVPR1B AWAT1 B3GALT5 B3GNT2 B3GNT5 B3GNT7 B3GNT9 B4GALT1 BAALC BACE1 BAIAP2L1 BAZ1A BCAN BCAS1 BCHE BDNF BFSP1 BFSP2 BHLHE40 BHLHE41 BID BIRC2 BIRC5 BIRC7 BMP2 BMP3 BMP4 BMPER BOC BOK BORA BPIFB2 BPIFB3 BPIFB6 BRCA1 BRD2 BRDT BRINP3 BRS3 BSPRY BTBD19 BTBD6 BTG2 BTNL2 BUB1 BUB1B C14orf132 C15orf62 C1QA C1QB C1QC C1QL1 C1QL2 C1QL4 C1QTNF4 C1QTNF5 C1QTNF6 C1QTNF7 C1S C1orf115 C1orf116 C2CD4C C3AR1 C5 C8orf34 CA13 CA2 CA4 CA9 CABP7 CACFD1 CACNA1A CACNB4 CACNG3 CACNG7 CADM2 CADM3 CADPS2 CALB1 CALB2 CALCR CALHM3 CALN1 CAMK2A CAMK2B CAMK2N1 CAMK2N2 CAMK4 CAMKV CAPS2 CAPSL CARD11 CARNS1 CARTPT CASP10 CASS4 CATIP CAV1 CAV2 CAV3 CAVIN1 CBLN4 CBX2 CCBE1 CCDC18 CCDC181 CCDC3 CCDC73 CCDC85A CCKBR CCL4 CCN4 CCNA1 CCNB3 CCND1 CCND3 CCNF CCNG2 CCNJ CCNJL CCNO CCR10 CCR2 CCR5 CD14 CD164L2 CD1B CD200 CD200R1 CD36 CD38 CD4 CD44 CD5 CD9 CD93 CDC20 CDC20B CDC45 CDC6 CDCA3 CDCA4 CDCP2 CDH13 CDH15 CDH17 CDH18 CDH19 CDH22 CDH9 CDHR1 CDK5RAP2 CDKN1A CDO1 CDON CEBPA CEBPD CECR2 CEND1 CENPA CENPF CENPI CENPL CEP112 CEP55 CFAP100 CFAP161 CFAP251 CFAP52 CFAP57 CFAP65 CFI CGNL1 CHAF1A CHD7 CHMP2A CHMP4C CHRDL2 CHRM1 CHRM4 CHRM5 CHRNA2 CHRNA3 CHRNA6 CHST3 CHST7 CHST9 CHSY3 CHTF8 CIDEA CILP2 CIMAP3 CIMIP5 CISH CKAP2 CKMT1A CLCN1 CLCN2 CLDN19 CLDN5 CLEC3B CLIC2 CLIC3 CLIC6 CLSTN3 CLU CMKLR1 CMKLR2 CMPK2 CNDP1 CNNM1 CNP CNRIP1 CNTF CNTFR CNTN1 CNTN6 CNTNAP1 COCH COL12A1 COL13A1 COL14A1 COL19A1 COL1A2 COL21A1 COL2A1 COL3A1 COL4A1 COL4A2 COL4A6 COL6A1 COL6A2 COL6A3 COL8A1 COL9A1 COLEC10 COLEC11 COLEC12 COLQ COMTD1 CORIN CORO6 COTL1 CPLX1 CPM CPNE2 CPNE5 CPNE7 CPNE8 CPQ CPXM2 CRABP2 CRACDL CRB2 CREB3L1 CREB5 CRH CRHBP CRHR2 CRIP1 CRISPLD2 CRTAC1 CRYAB CSF1R CSF2RA CSF3R CSGALNACT1 CSPG5 CSRP1 CST3 CTBP2 CTNNAL1 CTSK CTSS CTSZ CTXN1 CTXN2 CX3CL1 CXCL12 CYB561 CYBC1 CYP19A1 CYP1B1 CYP24A1 CYP26A1 CYP27A1 CYP4F22 CYP4V2 CYRIA CYTL1 DAB2 DACT2 DBX1 DBX2 DCBLD1 DCN DDAH1 DDC DDO DEPDC1B DES DEUP1 DGAT2 DGKG DHCR24 DHH DHRS9 DHRSX DHX32 DIO2 DIPK2B DIRAS1 DISP3 DLC1 DLGAP2 DLGAP3 DLGAP5 DLK2 DLL1 DMBX1 DMGDH DMTN DNA2 DNAH7 DNASE2B DNM1 DNMT3B DOCK10 DPYSL4 DRAXIN DRC11 DRC12 DRD1 DRD2 DRD5 DRGX DSP DTL DUSP1 DUSP5 DUSP6 DYDC1 DYNLT3 EBF1 EBF2 EBF3 ECM2 EDA2R EDN2 EDN3 EDNRA EDNRB EEPD1 EFEMP1 EGFR EGR1 EGR3 EGR4 ELAPOR2 ELF3 ELMOD1 ELOVL2 ELOVL7 EMILIN2 EMILIN3 EMP1 EMP2 EMX2 EN2 ENDOD1 ENG ENHO ENO2 ENPP7 ENTPD1 ENTPD2 ENTPD7 ENTREP1 EOMES EPAS1 EPB41 EPB41L3 EPGN EPHB3 EPHB6 EPHX4 EPN3 ERAP1 ERCC6L ERG ERN2 EXO1 EYA1 EZH2 F13A1 FA2H FABP3 FABP4 FADS6 FAM107A FAM110A FAM110C FAM131A FAM149A FAM181A FAM20A FAM241A FAM43A FAM43B FAM78A FAM81B FANCB FAP FAS FAT2 FAXDC2 FBLN5 FBXO5 FCRL4 FER1L6 FERD3L FES FEZF1 FGD6 FGF1 FGF10 FGF12 FGF16 FGF3 FGF9 FGR FHAD1 FHL1 FHL5 FIGNL2 FKBP1B FLI1 FLT1 FLT4 FMO3 FMOD FNDC1 FNDC5 FOLH1 FOLR1 FOS FOSL2 FOXC1 FOXC2 FOXD1 FOXD2 FOXF2 FOXG1 FOXL2 FOXM1 FOXN4 FOXO1 FREM1 FREM2 FRMD6 FRMPD1 FSIP1 FZD10 GABBR2 GABRA1 GABRA4 GABRA5 GABRB3 GABRD GABRE GABRR2 GADD45A GADD45G GADL1 GALNT17 GALNT18 GALNT6 GALR1 GAP43 GAS1 GAS2L3 GAS6 GASK1B GATA2 GDA GDF11 GDNF GDPD2 GEM GFAP GFRA4 GFRAL GGT5 GJA1 GJA4 GJB1 GLDN GLI3 GLIS1 GLRA2 GLRA3 GLT8D2 GLUL GLYCTK GMIP GMNC GNAO1 GNAT3 GNAZ GNG11 GNG13 GOLGA7B GPC5 GPER1 GPR183 GPR26 GPR34 GPR39 GPR6 GPR88 GPRIN3 GPSM1 GPX3 GRB14 GREB1 GREM1 GRIA4 GRID1 GRIN1 GRIN2A GRIN3A GRIN3B GRM1 GRM2 GRM7 GRM8 GRP GSTA2 GSTA3 GSTT1 GSX1 GTSE1 GUCY1A2 GUCY1B1 GYG2 H1-0 HAGH HAPLN4 HAVCR1 HBE1 HBZ HCN1 HCRT HDAC9 HEBP2 HELLS HEPACAM HES4 HES5 HESX1 HEXB HHIPL2 HIC1 HIVEP2 HK2 HLF HLX HMGB2 HMGCLL1 HMGCS2 HMMR HMOX1 HNMT HOMER1 HOPX HORMAD1 HOXB7 HPCAL1 HPCAL4 HPGD HPGDS HRH1 HRH3 HS3ST2 HS3ST4 HS3ST5 HS6ST3 HSBP1L1 HSPB9 HTR1B HTR1E HTR2B HTR2C HTR4 HTR5A HYAL2 IAPP ICOSLG ID1 IFI27L1 IFI30 IFITM10 IFITM3 IGDCC3 IGDCC4 IGF1 IGF2 IGF2BP1 IGF2BP3 IGFBP1 IGFBP4 IGFBP5 IGSF10 IGSF9 IL13RA1 IL17D IL18R1 IL1RAP IL2RG IL4I1 IMPG2 INKA1 INSC INSYN2B IQGAP2 IRAG1 IRF1 IRF6 IRF7 IRX1 IRX3 ISM1 ISYNA1 ITGA1 ITGA11 ITGA3 ITGA7 ITGB4 ITGBL1 ITIH5 ITPR3 IYD JADE2 JAG1 JAKMIP1 JAKMIP3 JAZF1 JCAD KANK3 KCNA1 KCNA4 KCND2 KCNF1 KCNG2 KCNG3 KCNG4 KCNH6 KCNIP2 KCNJ13 KCNJ15 KCNJ16 KCNJ3 KCNJ4 KCNJ6 KCNJ8 KCNK12 KCNK13 KCNK17 KCNQ4 KCNS3 KCNV2 KCTD16 KCTD17 KCTD3 KCTD4 KCTD8 KDM7A KDR KIAA0040 KIAA0930 KIF11 KIF14 KIF18A KIF23 KIF4A KIF6 KIFC1 KIT KITLG KL KLF2 KLF5 KLHDC8B KLHL1 KLHL35 KLHL38 KLHL6 KNTC1 KPNA2 KRT14 KRT15 KRT19 KRT222 KRT75 LAMA2 LAMA4 LAMB1 LAMP3 LAMP5 LANCL2 LAPTM4B LAPTM5 LCAT LCP1 LCT LEF1 LGALS1 LGI1 LGI3 LHFPL3 LHFPL5 LHX1 LHX2 LHX5 LIMA1 LINGO2 LINGO3 LMNB1 LMO7 LNX1 LOX LOXL3 LPAR1 LPAR3 LRAT LRFN5 LRP1B LRP2 LRP2BP LRRC17 LRRC39 LRRC3B LRRC46 LRRC71 LRRC73 LRRN1 LRRN4 LRRTM1 LRRTM4 LSAMP LTBP2 LUM LURAP1 LY6E LY86 LYN LYPD6 LYPD6B LZTS3 MACROH2A2 MAL MAL2 MALL MAOA MAP3K15 MAP7D2 MARVELD1 MASP1 MATN4 MBP MC4R MC5R MCAM MCM10 MCM2 MCTP1 ME1 MEF2C MEGF11 MELK MEOX2 MESP1 MET METRNL MFAP3L MFGE8 MFNG MGLL MICAL1 MID1 MIDN MKX MLIP MLPH MLXIP MME MMEL1 MMP2 MMP27 MMP9 MOXD1 MPND MPP4 MRAP2 MSI1 MSRB3 MST1R MSTN MSX2 MT3 MTCL1 MTERF2 MTMR11 MUSTN1 MXRA5 MYBL1 MYCL MYCT1 MYH11 MYH7 MYL9 MYLK MYO1F MYO5C MYO7B MYOC MYT1 NAAA NAB1 NCAM2 NCAPG NDC80 NDE1 NDP NDRG1 NDRG4 NEBL NECAB1 NEFH NEFL NEFM NEGR1 NEIL3 NEK2 NELL2 NES NETO1 NEURL1 NEUROD4 NEUROG1 NEUROG2 NEXN NFATC1 NFIX NGB NGEF NHLH1 NHLH2 NHSL2 NIBAN2 NID1 NID2 NIN NINJ2 NKX2-3 NKX6-1 NLRC5 NMB NMNAT3 NMUR1 NOG NOS1 NOTCH1 NOX4 NPAS2 NPBWR2 NPFFR1 NPL NPTX2 NPY NPY2R NQO1 NR4A1 NR6A1 NRARP NRBP2 NRGN NRIP3 NSUN7 NT5C1A NTN3 NTRK2 NTS NTSR1 NUAK2 NUSAP1 NXPH2 NXPH3 OASL OCA2 OCSTAMP ODC1 ODF1 OGN OLFM2 OLFML1 OLFML2A OLFML2B OLIG2 OMG OPN3 OPN4 OPRK1 ORC1 OSBPL3 OSGIN1 OSR1 OTOA OTOF OTX2 OXCT1 P2RY1 P2RY6 PALM2AKAP2 PAPLN PAPPA PAPSS2 PAQR8 PAQR9 PAX3 PAX7 PCBD1 PCBP4 PCDH17 PCDHA2 PCK1 PCP4 PCSK2 PCSK4 PCSK5 PDE1A PDE6B PDE6C PDGFA PDGFB PDGFRA PDGFRB PDYN PENK PGA5 PGF PGPEP1 PHACTR2 PHF21B PHF24 PHGDH PHTF1 PHYKPL PI15 PIANP PIF1 PIK3R1 PIK3R6 PKIB PKP3 PLAAT1 PLAT PLCB1 PLCD3 PLCXD3 PLEKHA2 PLK1 PLLP PLP1 PLPP1 PLPP2 PLPP4 PLPP7 PLPPR4 PLPPR5 PLTP PLXDC1 PMAIP1 PMCH PMM1 PMP2 PMP22 POF1B POFUT1 POMC POPDC3 POU3F1 POU4F1 POU4F3 PPARGC1A PPEF2 PPFIA4 PPFIBP1 PPIL6 PPM1H PPM1J PPP1R17 PPP1R1B PPP1R3A PPP1R3B PPP1R3C PPP1R3E PPP2R2B PRDM12 PRDM6 PRICKLE1 PRKAA2 PRKCB PRLHR PROM1 PROS1 PROSER2 PRPH PRPS2 PRR16 PRRX1 PRRX2 PRSS56 PSAT1 PSTPIP2 PTGER2 PTGER3 PTGFR PTGS1 PTK2B PTPRB PTPRE PTPRK PTPRM PTPRN PTTG2 PYGB QSOX1 RAB19 RAB37 RAB3A RAB3B RACGAP1 RAD21L1 RADIL RAMP2 RAMP3 RAP1GAP2 RARRES1 RARRES2 RASGRF1 RASGRF2 RASGRP1 RASL10B RASL11B RASL12 RASSF10 RASSF3 RASSF5 RASSF8 RASSF9 RBM20 RCSD1 RD3 RD3L RDM1 REEP5 RELL2 RETREG1 RFX8 RGS11 RGS16 RGS18 RGS20 RGS6 RGS7 RGS7BP RHBDL1 RHBDL3 RHNO1 RHOC RHOG RHOJ RIBC2 RIMS3 RIPOR2 RIT2 RLN3 RNASE4 RND3 RNF208 RNF213 ROPN1L RORC RPH3A RPL35A RSPH1 RSPH14 RSPH9 RSPO1 RTKN2 RTN4RL2 RTTN RUBCNL RXFP1 RYK S100A11 S100A13 S100A16 S100A6 SACK1A SACK1H SALL3 SAMD10 SAMD12 SAMSN1 SASH3 SATB1 SATB2 SCARA3 SCARA5 SCG2 SCG3 SCML2 SCN2A SCN2B SCN4B SCRT2 SDC2 SDC3 SDSL SELENBP1 SEMA3D SEMA3E SEMA3G SEMA5A SERPINC1 SERPINE2 SFRP4 SFXN3 SFXN5 SGCZ SGK2 SGO1 SGPP2 SH2B3 SH2D5 SH3BP2 SH3GL2 SHC3 SHE SHISA4 SHISA6 SHISA9 SHOX SHOX2 SHQ1 SIDT1 SINHCAF SIX1 SIX2 SKA3 SKIDA1 SKOR1 SLBP SLC10A4 SLC12A5 SLC13A4 SLC13A5 SLC15A2 SLC16A1 SLC16A12 SLC16A7 SLC1A6 SLC22A3 SLC22A4 SLC24A4 SLC25A22 SLC25A34 SLC25A47 SLC26A1 SLC27A1 SLC2A12 SLC2A9 SLC30A8 SLC35D3 SLC38A3 SLC38A4 SLC39A12 SLC45A3 SLC4A10 SLC4A4 SLC5A11 SLC5A7 SLC5A9 SLC60A1 SLC6A1 SLC6A11 SLC6A13 SLC6A17 SLC6A2 SLC6A4 SLC6A7 SLC7A14 SLCO1A2 SLCO1B3 SLCO1C1 SLCO2B1 SLN SLX4IP SMARCA5 SMC1B SMC4 SMIM5 SMOC1 SMOC2 SNCA SNCB SNCG SNPH SNTA1 SNTB1 SNTG1 SNTG2 SOAT1 SOD3 SOX1 SOX10 SOX11 SOX13 SOX17 SOX18 SOX21 SOX3 SOX4 SPARC SPEF1 SPI1 SPNS3 SPON1 SPON2 SPP1 SPRY3 SPRY4 SPTB SPTSSB SRL SRXN1 SSC4D ST18 STAC STARD8 STK31 STK32C STK35 STK38L STOM STRA6 STRIP2 STX19 SULT4A1 SUSD4 SUSD5 SV2C SYBU SYDE2 SYK SYN2 SYNC SYNDIG1 SYNGR3 SYNM SYNPO SYNPR SYT12 SYT13 SYT17 SYT2 SYTL1 TAC1 TACC1 TACC3 TAFA2 TAFA4 TAGLN TAL2 TAPBP TBX18 TBX22 TBX3 TBXA2R TC2N TCIM TDG TEAD1 TEC TECPR1 TEK TEKT3 TERF1 TERT TF TFAP2B TFAP2C TFAP2E TFPI2 TGFB3 TGFBR2 TGFBR3 TGIF1 TGIF2 THBS4 THRB THY1 TIA1 TIMCC TIMD4 TIMP2 TIMP4 TINAGL1 TIPE1 TJP3 TLR4 TLX1 TMC5 TMEFF2 TMEM100 TMEM114 TMEM119 TMEM196 TMEM204 TMEM255B TMEM35B TMEM37 TMEM59L TMEM72 TMEM74 TMPO TMPRSS13 TMPRSS7 TMT1A TNFAIP8 TNFRSF18 TNFRSF1B TNFSF11 TNMD TNR TOGARAM2 TOP2A TOR4A TOX3 TP53INP1 TPH1 TPH2 TPPP3 TPX2 TRAF5 TREM2 TRERF1 TRHDE TRHR TRIL TRIM66 TRIP13 TRPA1 TRPC3 TRPC4 TRPC5 TRPC6 TRPM2 TRPM3 TSGA10 TSPAN2 TSPEAR TTC39A TTC9 TTR TUB TUBA3E TUBAL3 TWIST2 TYRO3 UGT8 UHRF1 UNC5A UNCX UNG UPP2 USP44 USP49 VAMP1 VAT1L VDAC1 VEGFD VEPH1 VGLL2 VILL VIP VIPR1 VIPR2 VIT VSIR VSNL1 VSTM2A VSTM2B VWA1 VWC2 VWDE VWF WDR31 WDR86 WFIKKN1 WFIKKN2 WIF1 WIPF1 WNT11 WNT2 WNT2B WNT3 WNT3A WNT6 XKR4 YWHAH ZBED4 ZC3H12C ZCCHC24 ZDHHC22 ZDHHC23 ZEB1 ZIC3 ZNF366 ZNF385B ZNF800 ZNF804B

Column: 12864_2023_9457_MOESM5_ESM.xlsx-NTBC18_VS_NTBC12-Unnamed_1
Genes (1050): A1CF A4GALT AAK1 ABAT ABCB1 ABCB9 ABHD3 ABLIM2 ACAN ACBD7 ACKR4 ACOT11 ACYP1 ADAM11 ADAM22 ADAMTS15 ADAMTSL5 ADD3 ADGRD2 ADIPOQ ADORA1 ADRA1B ADRB2 ADSS1 AGBL2 AGPAT5 AGR2 AGT AHCYL1 AJM1 AK5 AKAP12 ALDH1A3 ALDOB ALG11 ALPL ALS2CL AMN ANGPT2 ANGPTL4 ANGPTL7 ANKRD55 ANKRD9 ANTXR1 ANXA1 ANXA11 AOX1 APLNR APOA1 APOA4 APOD APOH AQP1 AQP4 ARAP2 ARC ARFGEF3 ARHGAP24 ARHGAP40 ARHGEF37 ARHGEF39 ARID5A ARSH ART4 AS3MT ASCL1 ASIP ASPA ASS1 ATF3 ATP13A4 ATP13A5 ATP1B1 ATP1B4 ATP2A3 ATP2B2 ATP2B4 ATP6V1G3 AVP AZIN2 B3GALT5 B3GNT2 B3GNT5 BAALC BAIAP2 BARD1 BARHL1 BARHL2 BARX2 BCAS1 BEST3 BHLHE40 BID BMP3 BMP5 BNC1 BNC2 BNIP3 BOC BRCA1 BRD2 BRDT BRI3BP BRS3 BTBD17 BTNL2 C15orf62 C1QB C1QC C1QL3 C1QTNF6 C2CD4C C8B CA2 CA4 CA5B CAB39L CABP7 CACFD1 CACNB4 CACNG3 CALB1 CAMK1G CAMK2A CAMK2B CAMK2N2 CAMK4 CAMKK1 CAMKV CAPG CAPN13 CARTPT CASP3 CASP8 CASQ2 CASR CASS4 CATSPER2 CAV1 CAV2 CAVIN4 CBFA2T3 CBX1 CBX2 CBX6 CBY2 CCBE1 CCDC28B CCDC89 CCN4 CCN5 CCNJ CCNO CCSAP CD109 CD151 CD200R1 CD276 CD3E CD9 CDC20 CDC20B CDC6 CDCA3 CDCA7 CDH19 CDHR1 CDK15 CDK2 CDK5RAP2 CDKN1A CDKN3 CDR2 CEBPD CEND1 CENPC CENPH CENPI CENPK CENPS CFAP251 CFAP52 CFAP57 CFC1 CFI CGA CHAC1 CHADL CHEK1 CHGA CHN1 CHRD CHRM5 CHRNB4 CILK1 CIT CKMT1A CLBA1 CLCN2 CLEC3B CLIP4 CLMN CLRN1 CLUL1 CNNM1 CNP CNTN6 CNTNAP1 COL19A1 COL20A1 COL21A1 COL28A1 COL2A1 COL4A1 COL4A2 COL6A3 COL8A2 COLQ COX5B CPAP CPLX1 CPLX3 CPNE5 CPNE7 CPNE9 CRACDL CRB1 CRH CRHBP CRIP1 CRTAC1 CRYAB CSF3R CST3 CTBP2 CTNNA3 CX3CL1 CX3CR1 CYB561 CYBB CYP19A1 CYP24A1 CYP26A1 CYP27A1 CYP2D6 DAZL DBNDD2 DBX1 DCDC2 DCLK3 DCX DDO DEF6 DEXI DGAT2 DGKB DGKG DHCR24 DIO1 DIO2 DIO3 DIRAS2 DLG1 DLGAP2 DLGAP5 DLL1 DMBX1 DMC1 DMGDH DNA2 DNAH8 DNAJB5 DNM1 DNMT3B DOCK2 DPYSL3 DPYSL4 DRC11 DRD1 DRD5 DTL DUSP28 DUSP5 DYNLL1 DYNLT1 DYNLT3 E2F7 E2F8 EBF1 EBF2 EBF3 EDN3 EEIG1 EFNA2 EGR1 EGR3 EGR4 EIF4E1B ELMOD2 ELOVL2 ELOVL3 ELOVL7 EMILIN3 EMX2 EN1 EN2 ENO2 ENPP6 ENPP7 ENTPD2 EOMES EPB41L3 EPCAM EPHB3 EPHX4 EPS8L2 EPSTI1 ERCC6L ERMN ERMP1 ESRRB ETNPPL EVX1 EVX2 EXO1 EYA4 EZH2 F2R FA2H FADS6 FAHD1 FAM107A FAM110A FAM163A FAM181A FAM43B FAM78A FAM89A FANCC FAS FAT4 FBLIM1 FBLN1 FBN2 FBN3 FBXL13 FBXO40 FER1L6 FEZF1 FGF1 FGF22 FGF8 FGFRL1 FGL2 FHL2 FIGNL2 FKBP5 FLT4 FMOD FNDC1 FNDC4 FOLH1 FOS FOSB FOXA2 FOXB1 FOXM1 FRMD7 FRMPD1 GABRA1 GABRA2 GABRA4 GABRA5 GABRB2 GABRD GABRE GABRR1 GAD2 GADL1 GALNT6 GAS7 GASK1A GATA2 GATA3 GCGR GDA GDF11 GDPD2 GDPD5 GFAP GGACT GINS2 GJA1 GJA5 GKN2 GLDN GLP2R GLRA1 GLRA3 GLUL GMPR GNAT2 GNG10 GPC5 GPM6B GPR146 GPR158 GPR17 GPR26 GPR34 GPR37L1 GPR63 GPR68 GRB14 GREM1 GREM2 GRIN2A GRIN2C GRIP2 GRM2 GRP GRTP1 GSG1 GSTM2 GTF2IRD1 GUCA1C HAGH HAPLN1 HAPLN4 HAS3 HASPIN HAUS1 HBE1 HCRT HDAC9 HEBP2 HES5 HEY2 HGF HIF3A HIVEP2 HLF HMGB2 HMGCS1 HMGCS2 HMGN4 HMX3 HNF4A HNMT HNRNPA0 HOPX HPCAL4 HPSE HRH2 HSBP1L1 HSF2BP HTR2A HTR2C HTR3A HTRA1 IAPP IDH3A IFI27L1 IFI6 IFITM3 IGF2BP1 IGFALS IGSF10 IGSF11 IGSF6 IL12RB2 IL21R IL2RB IL33R IL4I1 ILDR2 IMMP2L IRAG2 IRF1 IRF7 IRX2 IRX3 IRX4 IRX5 IRX6 ISM1 ISYNA1 ITGA11 ITGA7 ITGB3BP ITGB4 ITIH2 ITIH5 ITM2C ITPK1 ITPR1 JCAD KAZALD1 KBTBD3 KCNA1 KCNG2 KCNH5 KCNIP2 KCNJ3 KCNJ4 KCNK13 KCNK17 KCNN1 KCNQ1 KCNS3 KCTD16 KCTD4 KIAA0040 KIAA1217 KIF15 KIF24 KIF4A KIFBP KL KLF13 KLF9 KNSTRN KPNA2 LAMA1 LAMP5 LANCL3 LCAT LDHA LEPR LGI3 LHX1 LHX2 LHX5 LHX9 LIMD2 LIN7A LMBR1L LMNB1 LMO7 LPAR3 LRRC73 LSAMP LSP1 LY6E LY75 LY86 LYG2 LZTS1 MAB21L1 MAB21L3 MACROH2A2 MAFA MAN1C1 MAP2K1 MAP3K20 MAP3K5 MASP1 MATN3 MBNL2 MBP MCF2 MCM3 MCTP1 MDFIC2 MDH1 MEF2A MEF2D MELK MEP1B METTL9 MEX3A MEX3B MFNG MGAT4A MGLL MGP MID1IP1 MINDY4B MKX MMP1 MMP10 MMP27 MMP9 MOB3C MOV10L1 MPZ MRTFB MSRB3 MST1R MT-ATP8 MT3 MTBP MTHFD2L MUSTN1 MVB12A MX1 MYBL1 MYCL MYO1A MYO5C MYO7A MYOCD MYOM2 NAAA NAB2 NAPB NCAPG2 NDRG1 NDRG4 NECAB3 NEDD9 NEFH NELL2 NES NEU4 NEUROD4 NEUROG1 NEUROG2 NFATC1 NGEF NGFR NHLH1 NIF3L1 NINJ2 NIPAL1 NKX2-8 NMNAT3 NOX3 NPBWR1 NPBWR2 NPFFR1 NPPA NPPC NPTX2 NPTXR NPY NR1D2 NR4A1 NREP NRGN NRIP3 NRP2 NSF NT5C1A NT5DC3 NTRK1 NTRK2 NTS NUAK2 NUP155 NWD2 OASL ODF2L OGN OLIG3 OMG ONECUT3 OPN4 OPRK1 ORC1 OSBPL1A OSMR OTOA OTX2 OVCH2 OXTR P2RX6 P2RY1 P2RY14 P2RY2 PACSIN1 PAMR1 PANX1 PAPSS2 PARM1 PAX3 PAX5 PAX7 PCARE PCBP4 PCDHA3 PCSK2 PDE1A PDE6B PDGFRA PDK4 PDXK PDYN PEAR1 PEX5L PFKFB2 PGF PGPEP1 PHGDH PHOSPHO1 PHYHD1 PIF1 PIK3CG PIK3R6 PITX1 PITX2 PKIB PLA2G5 PLAAT1 PLAC9 PLCB1 PLCD1 PLCD4 PLD4 PLK1 PLK4 PLLP PLP1 PLPPR3 PLPPR4 PLPPR5 PLTP PLXDC1 PMCH PMM1 PMP2 PNLDC1 POMC POSTN POU3F1 POU3F4 POU4F1 POU4F2 POU4F3 PPFIBP1 PPP1R16B PPP1R1B PPP1R1C PPP2R3A PPP4R4 PPY PRDM13 PRKCB PROK2 PRRX2 PRSS56 PSAT1 PTGDR PTGDS PTGS1 PTK2B PTPN7 PTPRN2 PURB PVALB PYGB RAB3A RAB40B RAD51 RAP1GAP2 RASAL1 RASD1 RASD2 RASGEF1A RASGRF1 RASGRF2 RASL10A RASL10B RASL11A RASL11B RASSF10 RASSF5 RASSF7 RASSF9 RBM20 RBP3 RD3 RELL2 RFESD RGR RGS11 RGS12 RGS16 RGS2 RGS4 RHBDL1 RIPOR2 RNASE4 RNASET2 RNF122 RNF144B ROS1 RPH3A RPL17 RPL28 RPL5 RPS6 RRBP1 RTN4RL2 RUNX1T1 RXFP1 RXRG S100B SAMTOR SAT1 SAV1 SCG2 SCGN SCN2B SCN4B SCN8A SCPEP1 SCRG1 SCRT2 SDC4 SDSL SELENBP1 SERINC3 SERPINB5 SERPIND1 SESN2 SETBP1 SFRP1 SFTPA2 SFXN5 SGCA SGO1 SGSM1 SGSM3 SH2D5 SH3GL2 SH3PXD2B SH3RF2 SHISA4 SHOX2 SHQ1 SIDT1 SINHCAF SIX6 SKA3 SKIDA1 SLBP SLC11A1 SLC12A5 SLC13A1 SLC13A2 SLC13A5 SLC15A2 SLC16A8 SLC17A6 SLC1A2 SLC1A3 SLC1A6 SLC22A15 SLC22A16 SLC22A3 SLC24A4 SLC25A47 SLC26A1 SLC26A4 SLC27A1 SLC2A13 SLC2A4RG SLC2A9 SLC30A2 SLC35D3 SLC35E4 SLC35F4 SLC38A3 SLC38A4 SLC44A5 SLC45A4 SLC46A3 SLC47A2 SLC4A10 SLC4A4 SLC5A11 SLC5A5 SLC60A1 SLC6A1 SLC6A11 SLC6A17 SLC6A4 SLC6A7 SLC6A9 SLC7A14 SLC9A2 SLCO1A2 SLCO1B3 SLCO1C1 SLCO2A1 SLCO5A1 SMC2 SMPX SNAI1 SNCA SNCAIP SNCB SNCG SNTB1 SNTG1 SOD3 SOX10 SOX11 SOX12 SOX14 SOX17 SOX4 SP5 SPARC SPHKAP SPINK6 SPP1 SPRY3 SPRY4 SRC SSC4D ST6GAL2 ST8SIA2 ST8SIA4 ST8SIA5 STAR STC1 STC2 STIL STK32A STRIP2 STXBP6 STYK1 SULT4A1 SUSD4 SV2B SV2C SVEP1 SYN2 SYNE2 SYNGR1 SYNGR3 SYNM SYNPO SYPL2 SYT13 SYT2 TAFA4 TAGLN TAL1 TAL2 TASP1 TAX1BP3 TDRD15 TEF TEKT3 TES TESC TF TFAP2A TFAP2B TFAP2C TFAP2E TFPI2 TGIF1 TGIF2 TH THRB THY1 TJP2 TLCD2 TLL2 TMC6 TMEM108 TMEM116 TMEM125 TMEM163 TMEM18 TMEM196 TMEM200A TMEM200B TMEM215 TMEM233 TMEM45A TMEM61 TMSB15B TMT1A TMTC1 TNC TNFRSF13B TNFRSF6B TNFSF11 TNFSF13B TNFSF8 TNNC1 TNR TOP2A TOR1AIP2 TP53I11 TPPP TRH TRHDE TRIM36 TRIM9 TRIP13 TSHB TSPAN2 TTC28 TTPA TTR TTYH2 TUBAL3 TYRO3 UBASH3A UBE2C UGGT2 UGT8 UHMK1 UHRF1 UNC13D UNCX UPB1 UPK1B USP49 UTS2B UTS2R VAMP1 VASH2 VAT1L VAX1 VCAN VNN1 VSNL1 VSX2 VWA2 WBP2 WDCP WDHD1 WFS1 WHRN WIPF3 WNT5A WNT6 WNT8B WNT9A WSCD2 XPNPEP2 ZBTB39 ZCCHC24 ZDHHC22 ZDHHC23 ZFHX3 ZFHX4 ZIC3 ZNF385B ZNF423 ZNF462 ZP1 ZPLD1

Column: 12864_2023_9457_MOESM5_ESM.xlsx-HTBC12_VS_HTBC8-Unnamed_1
Genes (296): ACP5 ADAMTSL3 AGR2 AGT AIFM2 AIG1 AK9 ALB ALKAL2 ALPL ANKK1 ANTKMT ARHGAP19 ARHGAP20 ARHGAP45 ARHGEF37 ARRDC1 ARSJ ASB12 ATP10A AZIN2 B2M BANK1 BARHL1 BARX2 BAZ2B BMP15 C1QL3 C3 CALCB CALML4 CAPN3 CAPN5 CAPN6 CASR CBFA2T3 CBY2 CCDC89 CCM2L CCNE2 CCR7 CD74 CDX1 CENPH CENPM CFAP45 CFAP99 CHAT CNGA4 CNTN5 COL20A1 CPA6 CPE CPN1 CPNE9 CRB1 CRYBB2 CRYGN CSPG4 CTNNA3 CWH43 CYP2W1 DAPK2 DMC1 DMRTA2 DNAI4 DRC2 ELMOD2 EMB ENTPD3 ETS1 EVX2 EXOC1L FABP6 FANCF FBLIM1 FBP1 FBXL22 FOXA1 FOXD3 FOXS1 FRMD4B FRMPD3 FYB1 GABRR1 GAMT GDF10 GGACT GLI2 GLRX GM2A GPR139 GPR160 GPR50 GREM2 GRIN2C GRIP2 GTSF1 HACD1 HAPLN1 HCLS1 HDAC10 HDX HENMT1 HGFAC HMBOX1 HNF4A HSPB2 HTR1A HTR1F HTRA3 HYDIN IFIT5 IGFBP2 IL10RB IL11RA IL12RB2 IL13RA2 IL17REL IL20RA IL33R ILF2 INPP5D INTS6 IRF4 IRF9 ITGB2 ITPKB JPT2 KCNE5 KCNK15 KCNMB1 KCNMB4 KDM5B KLF15 KLF3 KNSTRN KRT20 LCP2 LDLRAD1 LMX1A LRRC18 LTBP1 LVRN LY96 MAML3 MASP2 MATN3 MBLAC2 MCHR2 MFSD2B MGP MGST1 MIXL1 MOB3C MOGAT1 MOV10L1 MYBPC1 MYBPH MYOM2 MYOM3 NCAPG2 NGF NGFR NHLRC2 NMBR NMRK2 NOD1 NOX1 NPPC NPVF NR5A1 NR5A2 ONECUT1 OPTC ORM1 OSTN P2RY13 P2RY2 PACRG PADI2 PAX5 PAX6 PCDHA3 PDE10A PDK4 PEAR1 PEX5L PHOSPHO1 PIWIL1 PLA2G10 PLA2G2A PLA2G4A PLA2G5 PLAC9 PLCD4 PLCH1 PLEKHD1 PON2 POU2F1 PRKCA PRMT8 PROK1 PROK2 PRR5L PRTG PTGDS PTGES PTH1R PTPN21 PTPN22 RAB40B RAD51 RAD54B RASL11A RBM47 RBPMS2 REC114 REM1 RFC4 RFLNB RGS5 RGS8 RHOBTB2 RHOV ROS1 RPP25 RSPO2 RUVBL2 S100B SACK1C SAMD7 SBSPON SCGN SCRT1 SENP7 SH3GL3 SH3RF2 SIM1 SLA SLC12A3 SLC13A2 SLC27A6 SLC2A5 SLC35F4 SLC46A2 SLC66A1 SLC7A10 SLC9A9 SMARCC1 SMARCD3 SNAP25 SOX14 SPC25 SPDEF SSTR5 ST8SIA1 STK17A STK38 STXBP1 SUSD6 TAF1D TCF3 TECTB TEKT4 TESC TFAP2A TFCP2L1 TG TLCD2 TMEM200B TMPRSS9 TNFRSF11A TNFRSF1A TRPV1 TRPV3 TSTD3P TTK TTYH2 TUSC3 TWIST1 UBE2C UTS2B UTS2R VOPP1 VPREB3 VWA2 WDFY2 WDHD1 WTIP WWC2 ZAR1L ZNF462 ZNF518B ZP1 ZP2
